Paper: PMC8942208
Source: Rummagene, which extracts columns of genes from supplementary tables. Genes are given as human symbols even where the study used another organism, and not in the table's order.

Column: pntd.0010286.s006.xlsx-Sheet1-Unnamed_1
Caption: position, differential expression analysis for each time point, and function description are summarized in **S4 Table**  ROC curve analysis of module genes (AUC value > 0.6).(XLSX)  Click here for additional data file
Genes (137): MPO, MSH2, POLL, KIF2C, ANLN, TLE5, ADTRP, CCL19, GPS1, MELK, TBX21, RACGAP1, LAMP1, NSD2, EXO1, MAP4K1, QSOX1, PPP1CA, MYO1G, PPP4C, LPO, GZMA, SEMA4A, LYAR, PRG3, BTLA, NT5C3A, GRK6, ZYX, KCNN4, C1QTNF12, ERCC1, PRKCG, RIGI, LTA, POLQ, MOG, FGD2, MASP2, CCL17, TSPAN2, PELI3, ARHGEF1, GADD45A, ADAM8, HMGB1, LPXN, FCER1A, MAP4K2, DTNBP1, SLC7A8, DLK2, ZFP36, SPIDR, CD8B, FCRL3, ITM2C, TMEM91, ARHGAP30, IL21, DSN1, MLC1, STAP1, PIDD1, FCER2, AP3B1, CD2, CD27, TAL1, SMAD7, PLA2G2A, IL12RB1, CMTM3, GZMM, MUC13, HELLS, CD40LG, IFI44, RUNDC3A, TRABD2B, ERP29, CTNNBIP1, TOX, TREML2, AIRE, RAC2, CD5, SHKBP1, CDKN2AIP, PRAM1, CD180, PRTN3, TSC1, SHMT2, ZAP70, GRINA, IL12A, RGS14, ITGB7, PSMA2, TNFRSF4, AZU1, RNF8, FOS, RGS19, TCIRG1, BLNK, IDO1, F2RL1, MYDGF, KIF11, AHSP, CR2, BARX1, WNT10B, NCAPG2, PRDX1, IL4, GRK2, PRELID1, HK3, RUNX3, PGLYRP1, KIF23, TFEB, ACTN3, HOPX, PPBP, ATAD5, RNF220, ARL8A, CYREN, MADCAM1, KIF4A, IRAK1, FKBP8, ADORA2B
